Gene lists read by software from the paper's tables and supplementary files (Rummagene). Names were converted to human gene symbols, whatever the organism studied; row order is not kept.

Genes (7): ALYREF METTL17 NSUN2 NSUN4 NSUN5 NSUN6 YBX1
Column: 12967_2025_Article_6985.nxml-Table_1-Factor_enzyme

Paper: PMC12372324
